Paper: PMC8548148
Source: Rummagene, which extracts columns of genes from supplementary tables. Genes are given as human symbols even where the study used another organism, and not in the table's order.

Column: OMCL2021-2337818.nxml--Gene_name
Caption: was significantly downregulated in the 24 h group compared with the 12 h group (**Table 1(b)**  (b) EMT-related genes were significantly downregulated by berberineMMP28VIMTMEM42SMAD3EMP3
Genes (5): VIM, EMP3, MMP28, TMEM42, SMAD3
